Source: Rummagene, which extracts columns of genes from supplementary tables. Genes are given as human symbols even where the study used another organism, and not in the table's order.

Genes (7): AHNAK CD274 GLS GLUD1 LDHA NFATC1 PFKFB3
Column: Table_2.docx-0-Gene
Caption: gene was normalized to that of β-actin. The primers for qRT-PCR are listed in **Supplementary Table 2**  Click here for additional data file

Genes (200): ABI3BP ACTA2 ADAM12 ANPEP APLP1 AREG BASP1 BDNF BGN BMP1 CADM1 CALD1 CALU CAP2 CAPG CCN1 CCN2 CD44 CD59 CDH11 CDH2 CDH6 COL11A1 COL12A1 COL16A1 COL1A1 COL1A2 COL3A1 COL4A1 COL4A2 COL5A1 COL5A2 COL5A3 COL6A2 COL6A3 COL7A1 COL8A2 COLGALT1 COMP COPA CRLF1 CTHRC1 CXCL1 CXCL12 CXCL6 CXCL8 DAB2 DCN DKK1 DPYSL3 DST ECM1 ECM2 EDIL3 EFEMP2 ELN EMP3 ENO2 FAP FAS FBLN1 FBLN2 FBLN5 FBN1 FBN2 FERMT2 FGF2 FLNA FMOD FN1 FOXC2 FSTL1 FSTL3 FUCA1 FZD8 GADD45A GADD45B GAS1 GEM GJA1 GLIPR1 GPC1 GPX7 GREM1 HTRA1 ID2 IGFBP2 IGFBP3 IGFBP4 IL15 IL32 IL6 INHBA ITGA2 ITGA5 ITGAV ITGB1 ITGB3 ITGB5 JUN LAMA1 LAMA2 LAMA3 LAMC1 LAMC2 LGALS1 LOX LOXL1 LOXL2 LRP1 LRRC15 LUM MAGEE1 MATN2 MATN3 MCM7 MEST MFAP5 MGP MMP1 MMP14 MMP2 MMP3 MSX1 MXRA5 MYL9 MYLK NID2 NNMT NOTCH2 NT5E NTM OXTR P3H1 PCOLCE PCOLCE2 PDGFRB PDLIM4 PFN2 PLAUR PLOD1 PLOD2 PLOD3 PMEPA1 PMP22 POSTN PPIB PRRX1 PRSS2 PTHLH PTX3 PVR QSOX1 RGS4 RHOB SAT1 SCG2 SDC1 SDC4 SERPINE1 SERPINE2 SERPINH1 SFRP1 SFRP4 SGCB SGCD SGCG SLC6A8 SLIT2 SLIT3 SNAI2 SNTB1 SPARC SPOCK1 SPP1 TAGLN TFPI2 TGFB1 TGFBI TGFBR3 TGM2 THBS1 THBS2 THY1 TIMP1 TIMP3 TNC TNFAIP3 TNFRSF11B TNFRSF12A TPM1 TPM2 TPM4 VCAM1 VCAN VEGFA VEGFC VIM WIPF1 WNT5A
Column: Table_3.xlsx-Sheet1-Unnamed_1
Caption: All the gene sets used for ssGSEA analysis were presented in **Supplementary Table 3**  Click here for additional data file

Genes (343): AADAT AANAT AASS ACAD8 ACADSB ACAT1 ACMSD ADI1 ADO AFMID AGMAT AGXT AGXT2 AHCY AIMP1 AIMP2 ALDH18A1 ALDH4A1 ALDH6A1 ALDH7A1 ALDH9A1 AMD1 AMDHD1 AMT APIP ARG1 ARG2 ASL ASMT ASNS ASPA ASPG ASRGL1 ASS1 AUH AZIN1 BBOX1 BCAT1 BCAT2 BCKDHA BCKDHB BCKDK BHMT BHMT2 CARNMT1 CARNS1 CBS CDO1 CGA CKB CKM CKMT1A CKMT2 CNDP2 CPS1 CRYM CSAD CTH DAO DARS1 DBH DBT DCT DDC DDO DHTKD1 DIO1 DIO2 DIO3 DLAT DLD DLST DUOX1 DUOX2 EEF1E1 EEFSEC ENOPH1 EPRS1 ETHE1 FAH FAU FOLH1 FTCD GADL1 GAMT GATM GCAT GCDH GCLC GCLM GCSH GLDC GLS GLS2 GLUD1 GLUD2 GLUL GNMT GOT1 GOT2 GPT GPT2 GRHPR GSR GSTZ1 HAL HAO1 HDC HGD HIBADH HIBCH HNMT HPD HSD17B10 IARS1 IDO1 IDO2 IL4I1 INMT IVD IYD KARS1 KMO KYAT1 KYAT3 KYNU LARS1 LIAS LIPT1 LIPT2 MAT1A MCCC1 MCCC2 MRI1 MTAP MTR MTRR NAALAD2 NAGS NDUFAB1 NMRAL1 NNMT NQO1 OAT OAZ1 OAZ2 OAZ3 OCA2 ODC1 OGDH OTC PAH PAOX PAPSS1 PAPSS2 PCBD1 PDHA1 PDHB PDHX PHGDH PIPOX PNMT PPM1K PRODH PSAT1 PSMA1 PSMA2 PSMA3 PSMA4 PSMA5 PSMA6 PSMA7 PSMA8 PSMB1 PSMB10 PSMB11 PSMB2 PSMB3 PSMB4 PSMB5 PSMB6 PSMB7 PSMB8 PSMB9 PSMC1 PSMC2 PSMC3 PSMC4 PSMC5 PSMC6 PSMD1 PSMD10 PSMD11 PSMD12 PSMD13 PSMD14 PSMD2 PSMD3 PSMD4 PSMD5 PSMD6 PSMD7 PSMD8 PSMD9 PSME1 PSME2 PSME3 PSME4 PSMF1 PSPH PSTK PYCR1 PYCR2 PYCR3 QDPR RARS1 RPL10 RPL10A RPL10L RPL11 RPL12 RPL13 RPL13A RPL14 RPL15 RPL17 RPL18 RPL18A RPL19 RPL21 RPL22 RPL22L1 RPL23 RPL23A RPL24 RPL26 RPL26L1 RPL27 RPL27A RPL28 RPL29 RPL3 RPL30 RPL31 RPL32 RPL34 RPL35 RPL35A RPL36 RPL36A RPL36AL RPL37 RPL37A RPL38 RPL39 RPL39L RPL3L RPL4 RPL41 RPL5 RPL6 RPL7 RPL7A RPL8 RPL9 RPLP0 RPLP1 RPLP2 RPS10 RPS11 RPS12 RPS13 RPS14 RPS15 RPS15A RPS16 RPS17 RPS18 RPS19 RPS2 RPS20 RPS21 RPS23 RPS24 RPS25 RPS26 RPS27 RPS27A RPS27L RPS28 RPS29 RPS3 RPS3A RPS4X RPS4Y1 RPS4Y2 RPS5 RPS6 RPS7 RPS8 RPS9 RPSA SAT1 SCLY SECISBP2 SEPSECS SERINC1 SERINC2 SERINC3 SERINC4 SERINC5 SHMT1 SLC25A10 SLC25A15 SLC25A2 SLC25A21 SLC3A2 SLC45A2 SLC5A5 SLC6A11 SLC6A12 SLC6A7 SLC6A8 SLC7A5 SMOX SMS SQOR SRM SUOX TAT TDO2 TH TMLHE TPH1 TPH2 TPO TSHB TST TXNRD1 TYR TYRP1 UBA52 UROC1
Column: Table_3.xlsx-Sheet1-Unnamed_2
Caption: All the gene sets used for ssGSEA analysis were presented in **Supplementary Table 3**  Click here for additional data file

Genes (285): AAAS ABCC5 ACAN ADPGK AGL AGRN AKR1A1 AKR1B1 ALDH1A1 ALDOA ALDOB ALDOC AMY1A AMY2A AMY2B ARSB B3GALT6 B3GAT1 B3GAT2 B3GAT3 B3GNT2 B3GNT3 B3GNT4 B3GNT7 B4GALT1 B4GALT2 B4GALT3 B4GALT4 B4GALT5 B4GALT6 B4GALT7 BCAN BGN BPGM CALM1 CD44 CEMIP CHIA CHIT1 CHPF CHPF2 CHST1 CHST11 CHST12 CHST13 CHST14 CHST15 CHST2 CHST3 CHST5 CHST6 CHST7 CHST9 CHSY1 CHSY3 CRYL1 CSGALNACT1 CSGALNACT2 CSPG4 CSPG5 DCN DCXR DDI2 DERA DSE DSEL ENO1 ENO2 ENO3 EPM2A EXT1 EXT2 FBP1 FBP2 FGF21 FMOD G6PC1 G6PC2 G6PC3 G6PD GAA GALE GALK1 GALNS GALT GAPDH GAPDHS GBE1 GCK GCKR GLB1 GLB1L GLCE GLYCTK GNPDA1 GNPDA2 GNS GOT1 GOT2 GPC1 GPC2 GPC3 GPC4 GPC5 GPC6 GPI GUSB GYG1 GYG2 GYS1 GYS2 HAS1 HAS2 HAS3 HEXA HEXB HGSNAT HK1 HK2 HK3 HMMR HPSE HPSE2 HS2ST1 HS3ST1 HS3ST2 HS3ST3A1 HS3ST3B1 HS3ST4 HS3ST5 HS3ST6 HS6ST1 HS6ST2 HS6ST3 HSPG2 HYAL1 HYAL2 HYAL3 IDS IDUA KERA KHK LALBA LCT LUM LYVE1 MAN2B1 MAN2B2 MAN2C1 MANBA MDH1 MDH2 MGAM NAGLU NCAN NDST1 NDST2 NDST3 NDST4 NHLRC1 NUP107 NUP133 NUP153 NUP155 NUP160 NUP188 NUP205 NUP210 NUP214 NUP35 NUP37 NUP42 NUP43 NUP50 NUP54 NUP58 NUP62 NUP85 NUP88 NUP93 NUP98 OGN OMD PAPSS1 PAPSS2 PC PCK1 PCK2 PFKFB1 PFKFB2 PFKFB3 PFKFB4 PFKL PFKM PFKP PGAM1 PGAM2 PGD PGK1 PGK2 PGLS PGM1 PGM2 PHKA1 PHKA2 PHKB PHKG1 PHKG2 PKLR POM121 POM121C PPP1R3C PPP2CA PPP2CB PPP2R1A PPP2R1B PPP2R5D PRELP PRKACA PRKACB PRKACG PRPS1 PRPS1L1 PRPS2 PYGB PYGL PYGM RAE1 RANBP2 RPE RPIA RPS27A SDC1 SDC2 SDC3 SDC4 SEH1L SGSH SI SLC25A1 SLC25A10 SLC25A11 SLC25A12 SLC25A13 SLC26A1 SLC26A2 SLC2A1 SLC2A14 SLC2A2 SLC2A3 SLC2A4 SLC2A5 SLC35B2 SLC35B3 SLC35D2 SLC37A4 SLC45A3 SLC5A1 SLC5A10 SLC5A2 SLC5A3 SLC5A4 SLC5A9 SLC9A1 SORD ST3GAL1 ST3GAL2 ST3GAL3 ST3GAL4 ST3GAL6 STAB2 TALDO1 TKT TPI1 TPR TREH UBA52 UBB UBC UGP2 UST VCAN XYLB XYLT1 XYLT2
Column: Table_3.xlsx-Sheet1-Unnamed_3
Caption: All the gene sets used for ssGSEA analysis were presented in **Supplementary Table 3**  Click here for additional data file

Genes (110): ABCC8 ACACA ACACB ACLY ADCY1 ADCY2 ADCY3 ADCY4 ADCY5 ADCY6 ADCY7 ADCY8 ADCY9 ADIPOQ ADIPOR1 ADIPOR2 ADRA2A ADRA2C AGPAT1 AHCYL1 AKAP5 ARL2 ARL2BP CACNA1A CACNA1C CACNA1D CACNA1E CACNA2D2 CACNB2 CACNB3 CHRM3 FASN FFAR1 GCG GCGR GLP1R GNA11 GNA14 GNA15 GNAI1 GNAI2 GNAQ GNAS GNB1 GNB2 GNB3 GNB4 GNB5 GNG10 GNG11 GNG12 GNG13 GNG2 GNG3 GNG4 GNG5 GNG7 GNG8 GNGT1 GNGT2 INS IQGAP1 ITPR1 ITPR2 ITPR3 KCNB1 KCNC2 KCNG2 KCNJ11 KCNS3 MARCKS MLX MLXIPL PFKFB1 PKLR PLCB1 PLCB2 PLCB3 PPP2CA PPP2CB PPP2R1A PPP2R1B PPP2R5D PRKAA2 PRKAB2 PRKACA PRKACB PRKACG PRKAG2 PRKAR1A PRKAR1B PRKAR2A PRKAR2B PRKCA RAP1A RAPGEF3 RAPGEF4 SLC25A4 SLC25A5 SLC25A6 SLC2A1 SLC2A2 SNAP25 STK11 STX1A STXBP1 SYT5 TALDO1 TKT VAMP2
Column: Table_3.xlsx-Sheet1-Unnamed_4
Caption: All the gene sets used for ssGSEA analysis were presented in **Supplementary Table 3**  Click here for additional data file

Genes (764): A2M AACS ABCA1 ABCB11 ABCB4 ABCC1 ABCC3 ABCD1 ABCG1 ABCG5 ABCG8 ABHD3 ABHD4 ABHD5 ACAA1 ACAA2 ACACA ACACB ACAD10 ACAD11 ACADL ACADM ACADS ACADVL ACAT1 ACAT2 ACBD4 ACBD5 ACBD6 ACBD7 ACER1 ACER2 ACER3 ACHE ACLY ACOT1 ACOT11 ACOT12 ACOT13 ACOT2 ACOT4 ACOT6 ACOT7 ACOT8 ACOT9 ACOX1 ACOX2 ACOX3 ACOXL ACP6 ACSBG1 ACSBG2 ACSF2 ACSF3 ACSL1 ACSL3 ACSL4 ACSL5 ACSL6 ACSM3 ACSM6 ACSS3 AGK AGPAT1 AGPAT2 AGPAT3 AGPAT4 AGPAT5 AGPS AGT AHR AHRR AKR1B1 AKR1B15 AKR1C1 AKR1C2 AKR1C3 AKR1C4 AKR1D1 ALAS1 ALB ALDH3A2 ALDH3B1 ALDH3B2 ALDH7A1 ALOX12 ALOX12B ALOX15 ALOX15B ALOX5 ALOX5AP ALPI AMACR AMN ANGPTL3 ANGPTL4 ANKRD1 AP2A1 AP2A2 AP2B1 AP2M1 AP2S1 APOA1 APOA2 APOA4 APOA5 APOB APOC1 APOC2 APOC3 APOC4 APOE APOF ARF1 ARF3 ARNT ARNT2 ARSA ARSB ARSD ARSF ARSG ARSH ARSI ARSJ ARSK ARSL ARV1 ASAH1 ASAH2 AWAT1 AWAT2 B3GALNT1 B4GALNT1 BAAT BCHE BDH1 BDH2 BHMT BMAL1 BMP1 BMX CARM1 CAV1 CBR1 CBR4 CCN2 CCNC CD36 CDIPT CDK19 CDK8 CDS1 CDS2 CEL CEPT1 CERK CERT1 CES3 CETP CGA CH25H CHAT CHD9 CHDH CHKA CHKB CHPT1 CIDEA CIDEC CLOCK CLPS CLTA CLTC COQ2 COQ3 COQ5 COQ6 COQ7 COQ9 CPNE1 CPNE3 CPNE6 CPNE7 CPT1A CPT1B CPT2 CPTP CRAT CREB3L3 CREBBP CRLS1 CROT CSNK1G2 CSNK2A1 CSNK2A2 CSNK2B CTSA CUBN CYP11A1 CYP11B1 CYP11B2 CYP17A1 CYP19A1 CYP1A1 CYP1A2 CYP1B1 CYP21A2 CYP27A1 CYP2C19 CYP2C8 CYP2C9 CYP2J2 CYP2U1 CYP39A1 CYP46A1 CYP4A11 CYP4A22 CYP4B1 CYP4F11 CYP4F2 CYP4F22 CYP4F3 CYP51A1 CYP7A1 CYP7B1 CYP8B1 DAB1 DBI DDHD1 DDHD2 DECR1 DECR2 DEGS1 DEGS2 DGAT1 DGAT2 DGAT2L6 DHCR24 DHCR7 DMGDH DPEP1 DPEP2 DPEP3 EBP ECHS1 EHHADH ELOVL1 ELOVL2 ELOVL3 ELOVL4 ELOVL5 ELOVL6 ELOVL7 ENPP6 ENPP7 EP300 EPHX2 ESRRA ESYT1 ESYT2 ESYT3 ETNK1 ETNK2 FAAH FAAH2 FABP1 FABP12 FABP2 FABP3 FABP4 FABP5 FABP6 FABP7 FABP9 FADS1 FADS2 FAM120B FAR1 FAR2 FASN FDFT1 FDPS FDX1 FDXR FGF21 FHL2 FIG4 FITM1 FITM2 FURIN FYN G0S2 GALC GBA1 GBA2 GDE1 GDPD1 GDPD3 GDPD5 GGPS1 GGT1 GGT5 GK GK2 GLA GLB1 GLB1L GLIPR1 GLTP GM2A GNPAT GPAM GPAT2 GPAT4 GPCPD1 GPD1 GPD1L GPD2 GPIHBP1 GPX1 GPX2 GPX4 GRHL1 HACD1 HACD2 HACD3 HACD4 HACL1 HADH HADHA HADHB HAO2 HDAC3 HDLBP HEXA HEXB HMGCL HMGCLL1 HMGCR HMGCS1 HMGCS2 HPGD HPGDS HSD11B1 HSD11B2 HSD17B1 HSD17B11 HSD17B12 HSD17B13 HSD17B14 HSD17B2 HSD17B3 HSD17B4 HSD17B7 HSD17B8 HSD3B1 HSD3B2 HSD3B7 IDH1 IDI1 IDI2 INPP4A INPP4B INPP5D INPP5E INPP5F INPP5J INPP5K INPPL1 INSIG1 INSIG2 KDSR KPNB1 LBR LCAT LCLAT1 LDLR LDLRAP1 LHB LIPA LIPC LIPE LIPF LIPG LIPH LIPI LIPJ LIPK LIPM LIPN LMF1 LMF2 LPA LPCAT1 LPCAT2 LPCAT3 LPCAT4 LPGAT1 LPIN1 LPIN2 LPIN3 LPL LSR LSS LTA4H LTC4S MAPKAPK2 MBOAT1 MBOAT2 MBOAT7 MBTPS1 MBTPS2 MCAT MCEE ME1 MED1 MED10 MED11 MED12 MED13 MED13L MED14 MED15 MED16 MED17 MED18 MED19 MED20 MED21 MED22 MED23 MED24 MED25 MED26 MED27 MED28 MED29 MED30 MED31 MED4 MED6 MED7 MED8 MED9 MFSD2A MGLL MID1IP1 MLYCD MMAA MMUT MOGAT1 MOGAT2 MOGAT3 MTF1 MTM1 MTMR1 MTMR14 MTMR2 MTMR3 MTMR4 MTMR6 MTMR7 MTTP MVD MVK MYLIP NCEH1 NCOA1 NCOA2 NCOA3 NCOA6 NCOR1 NCOR2 NDUFAB1 NEU1 NEU2 NEU3 NEU4 NFYA NFYB NFYC NPAS2 NPC1 NPC1L1 NPC2 NR1D1 NR1H2 NR1H3 NR1H4 NRF1 NSDHL NUDT19 NUDT7 OCRL OLAH ORMDL1 ORMDL2 ORMDL3 OSBP OSBPL10 OSBPL1A OSBPL2 OSBPL3 OSBPL5 OSBPL6 OSBPL7 OSBPL8 OSBPL9 OXCT1 P4HB PCCA PCCB PCSK5 PCSK6 PCSK9 PCTP PCYT1A PCYT1B PCYT2 PDSS1 PDSS2 PECR PEMT PEX11A PGS1 PHOSPHO1 PHYH PI4K2A PI4K2B PI4KA PI4KB PIK3C2A PIK3C2B PIK3C2G PIK3C3 PIK3CA PIK3CB PIK3CD PIK3CG PIK3R1 PIK3R2 PIK3R3 PIK3R4 PIK3R5 PIK3R6 PIKFYVE PIP4K2A PIP4K2B PIP4K2C PIP4P1 PIP5K1A PIP5K1B PIP5K1C PISD PITPNB PITPNM1 PITPNM2 PITPNM3 PLA1A PLA2G10 PLA2G12A PLA2G1B PLA2G2A PLA2G2D PLA2G2E PLA2G2F PLA2G3 PLA2G4A PLA2G4C PLA2G4D PLA2G4E PLA2G4F PLA2G5 PLA2G6 PLA2R1 PLAAT1 PLAAT2 PLAAT3 PLAAT4 PLAAT5 PLB1 PLBD1 PLD1 PLD2 PLD3 PLD4 PLD6 PLEKHA1 PLEKHA2 PLEKHA3 PLEKHA4 PLEKHA5 PLEKHA6 PLEKHA8 PLIN1 PLIN2 PLIN3 PLTP PMVK PNLIP PNLIPRP1 PNLIPRP3 PNPLA2 PNPLA3 PNPLA4 PNPLA5 PNPLA6 PNPLA7 PNPLA8 POMC PON1 PON2 PON3 PPARA PPARD PPARG PPARGC1A PPARGC1B PPM1L PPP1CA PPP1CB PPP1CC PPT1 PPT2 PRKAA2 PRKAB2 PRKACA PRKACB PRKACG PRKAG2 PRKD1 PRKD2 PRKD3 PSAP PTDSS1 PTDSS2 PTEN PTGDS PTGES PTGES2 PTGES3 PTGIS PTGR1 PTGR2 PTGS1 PTGS2 PTPMT1 PTPN13 RAB14 RAB4A RAB5A RAN RELN RGL1 RORA RUFY1 RXRA SACM1L SAR1B SARDH SCAP SCARB1 SCD SCD5 SCP2 SEC23A SEC24A SEC24B SEC24C SEC24D SELENOI SGMS1 SGMS2 SGPL1 SGPP1 SGPP2 SH3KBP1 SIN3A SIN3B SLC10A1 SLC10A2 SLC25A1 SLC25A17 SLC25A20 SLC27A1 SLC27A2 SLC27A3 SLC27A5 SLC44A1 SLC44A2 SLC44A3 SLC44A4 SLC44A5 SLCO1A2 SLCO1B1 SLCO1B3 SMARCD3 SMPD1 SMPD2 SMPD3 SMPD4 SOAT1 SOAT2 SP1 SPHK1 SPHK2 SPTLC1 SPTLC2 SPTLC3 SQLE SRD5A1 SRD5A3 SREBF1 SREBF2 STAR STARD10 STARD3 STARD3NL STARD4 STARD5 STARD6 STARD7 STS SULT2A1 SUMF1 SUMF2 SYNJ1 SYNJ2 TBL1X TBL1XR1 TBXAS1 TEAD1 TEAD2 TEAD3 TEAD4 TECR TECRL TGS1 THEM4 THEM5 THRAP3 THRSP TIAM2 TIPE1 TIPE2 TIPE3 TM7SF2 TMEM86B TNFAIP8 TNFRSF21 TPTE TPTE2 TRIB3 TXNRD1 UGCG UGT8 VAC14 VAPA VAPB VLDLR WWTR1 YAP1 ZDHHC8
Column: Table_3.xlsx-Sheet1-Unnamed_5
Caption: All the gene sets used for ssGSEA analysis were presented in **Supplementary Table 3**  Click here for additional data file

Genes (90): ADA ADK ADSL ADSS1 ADSS2 AGXT2 AK1 AK2 AK5 AK7 AMPD1 AMPD2 AMPD3 APRT ATIC CAD CAT CDA CMPK1 CTPS2 DCK DCTD DCTPP1 DDX31 DGUOK DHODH DPYD DPYS DTYMK DUT ENTPD1 ENTPD2 ENTPD3 ENTPD4 ENTPD5 ENTPD6 ENTPD7 ENTPD8 GART GDA GLRX GMPR GMPR2 GMPS GPX1 GSR GUK1 HPRT1 IMPDH1 IMPDH2 ITPA LHPP MAPDA NME1 NME2 NME4 NT5C NT5C1A NT5C1B NT5C2 NT5E NT5M NUDT1 NUDT13 NUDT15 NUDT16 NUDT18 NUDT5 NUDT9 PAICS PFAS PNP POMP PPAT RRM1 RRM2 RRM2B TK1 TK2 TXN TXNRD1 TYMP TYMS UCK1 UCK2 UMPS UPB1 UPP1 UPP2 XDH
Column: Table_3.xlsx-Sheet1-Unnamed_6
Caption: All the gene sets used for ssGSEA analysis were presented in **Supplementary Table 3**  Click here for additional data file

Genes (148): ACAD9 ACO2 ADHFE1 ATP5F1A ATP5F1B ATP5F1C ATP5F1D ATP5F1E ATP5MC1 ATP5MC2 ATP5MC3 ATP5ME ATP5MF ATP5MG ATP5PB ATP5PD ATP5PF ATP5PO BSG COQ10A COQ10B COX11 COX16 COX18 COX19 COX4I1 COX5A COX5B COX6A1 COX6B1 COX6C COX7A2L COX7B COX7C COX8A COXFA4 CS CYC1 CYCS D2HGDH DLAT DLD DLST DMAC2L ECSIT ETFA ETFB ETFDH FH GLO1 HAGH IDH2 IDH3A IDH3B IDH3G L2HGDH LDHA LDHAL6A LDHAL6B LDHB LDHC LRPPRC MDH2 NDUFA1 NDUFA10 NDUFA11 NDUFA12 NDUFA13 NDUFA2 NDUFA3 NDUFA5 NDUFA6 NDUFA7 NDUFA8 NDUFA9 NDUFAB1 NDUFAF1 NDUFAF2 NDUFAF3 NDUFAF4 NDUFB1 NDUFB10 NDUFB11 NDUFB2 NDUFB3 NDUFB4 NDUFB5 NDUFB6 NDUFB7 NDUFB8 NDUFB9 NDUFC1 NDUFC2 NDUFS1 NDUFS2 NDUFS3 NDUFS4 NDUFS5 NDUFS6 NDUFS7 NDUFS8 NDUFV1 NDUFV2 NDUFV3 NNT NUBPL OGDH PDHA1 PDHB PDHX PDK1 PDK2 PDK3 PDK4 PDP1 PDP2 PDPR PPARD RXRA SCO1 SCO2 SDHA SDHB SDHC SDHD SLC16A1 SLC16A3 SLC16A8 SLC25A14 SLC25A27 SUCLA2 SUCLG1 SUCLG2 SURF1 TACO1 TMEM126B TRAP1 UCP1 UCP2 UCP3 UQCR10 UQCR11 UQCRB UQCRC1 UQCRC2 UQCRFS1 UQCRH UQCRQ
Column: Table_3.xlsx-Sheet1-Unnamed_7
Caption: All the gene sets used for ssGSEA analysis were presented in **Supplementary Table 3**  Click here for additional data file

Genes (167): AASDHPPT ABCC1 ABCD4 ACACA ACACB ACP5 AGRN AKR1B10 AKR1C1 AKR1C3 AKR1C4 ALDH1L1 ALDH1L2 AMN AOX1 APOA1 APOA2 APOA4 APOB APOC2 APOC3 APOE APOM BCO1 BCO2 BST1 BTD CD320 CD38 CLPS COASY CTRB1 CTRB2 CTRC CUBN CYB5A CYB5R3 CYP24A1 CYP27B1 CYP2R1 CYP8B1 DHFR DHFR2 ENPP1 ENPP2 ENPP3 FASN FLAD1 FOLR2 FPGS GC GPC1 GPC2 GPC3 GPC4 GPC5 GPC6 GPHN GPIHBP1 GSTO1 GSTO2 HLCS HSPG2 LDLR LGMN LMBRD1 LPL LRAT LRP1 LRP10 LRP12 LRP2 LRP8 MCCC1 MCCC2 MMAA MMAB MMACHC MMADHC MMUT MOCOS MOCS1 MOCS2 MOCS3 MTHFD1 MTHFD1L MTHFD2 MTHFD2L MTHFR MTHFS MTR MTRR NADK NADSYN1 NAMPT NAPRT NAXD NAXE NFS1 NMNAT1 NMNAT2 NMNAT3 NNMT NT5E NUDT12 PANK1 PANK2 PANK3 PANK4 PARP10 PARP14 PARP16 PARP4 PARP6 PARP8 PARP9 PC PCCA PCCB PDXK PDZD11 PLB1 PNLIP PNPO PPCDC PPCS PRSS1 PRSS3 PTGIS PTGS2 QPRT RBP1 RBP2 RBP4 RDH11 RFK RFT1 SDC1 SDC2 SDC3 SDC4 SHMT1 SHMT2 SLC19A1 SLC19A2 SLC19A3 SLC22A13 SLC23A1 SLC23A2 SLC25A16 SLC25A19 SLC25A32 SLC2A1 SLC2A3 SLC46A1 SLC5A6 SLC5A8 TCN1 TCN2 THTPA TPK1 TTR UBIAD1 VKORC1 VKORC1L1 VNN1 VNN2
Column: Table_3.xlsx-Sheet1-Unnamed_8
Caption: All the gene sets used for ssGSEA analysis were presented in **Supplementary Table 3**  Click here for additional data file

Paper: PMC9359097
